Paper: PMC5238953
Gene lists read by software from the paper's tables and supplementary files (Rummagene). Names were converted to human gene symbols, whatever the organism studied; row order is not kept.

Column: v1.xml-Table_1-Nearest_gene
Genes (34): ESR1, MFHAS1, TMEM182, NCAM1, DCC, ZIC4, COL7A1, RAB31, LRRC27, CAMKMT, PMFBP1, CADM2, DIAPH3, HCN1, VRK2, BARHL2, DLG2, GPR37L1, SEMA3F, GNAL, KIF3B, CPNE7, ATG13, BCL11A, IGSF1, CACNA1D, XKR3, CNTN3, HS6ST3, KIRREL3, MSRA, BTN1A1, SMC5, GRIA4
